Source: Rummagene, which extracts columns of genes from supplementary tables. Genes are given as human symbols even where the study used another organism, and not in the table's order.

Genes (14): IL6ST IL10 CCR5 FUT8 CCR2 MGAT3 CCR4 IL6 CXCL12 CXCL1 MGAT5 CCL2 CXCR2 GAPDH
Column: mmc2.xlsx-Sheet1-Supplementary_Table_S1
Caption: Supplementary Table S1

Paper: PMC10663832
